Source: Rummagene, which extracts columns of genes from supplementary tables. Genes are given as human symbols even where the study used another organism, and not in the table's order.

Genes (596): A2M ACAP1 ACP5 ACTC1 ADA2 ADAMDEC1 ADAMTSL3 ADGRA2 ADGRF5 ADGRL2 ADGRL4 AIF1 AIM2 AKAP12 ALOX5 ALOX5AP ANOS1 ANTXR1 AOAH APOBEC3G APOC1 APOE APOL1 APOL3 ARHGAP15 ARHGAP25 ARHGAP45 ARHGDIB ARHGEF6 ARL4C ARMCX1 B2M BANK1 BCL11B BCL2A1 BIN2 BIRC3 BTK BTN3A1 BTN3A2 BTN3A3 C1QA C1QB C1orf54 C3 C3AR1 C5AR1 CALHM2 CASP1 CAV1 CAVIN1 CAVIN3 CCL18 CCL19 CCL2 CCL3 CCL4 CCL5 CCL8 CCN4 CCR1 CCR2 CCR5 CCR7 CD14 CD163 CD180 CD19 CD2 CD247 CD27 CD28 CD300A CD37 CD38 CD3D CD3E CD3G CD4 CD40 CD48 CD52 CD53 CD69 CD7 CD72 CD74 CD79A CD79B CD84 CD86 CD8A CD8B CD96 CDH5 CDK14 CFH CHN1 CHRDL1 CHST6 CKAP2 CLEC10A CLEC2B CLEC4A CLEC7A CLIC2 COL4A2 COL6A1 COL8A2 COLEC12 COPZ2 CORO1A CPVL CRTAM CSF1R CSF2RB CSGALNACT2 CSRP1 CST7 CTSC CTSL CTSS CTSW CXCL10 CXCL11 CXCL9 CXCR3 CXCR4 CXCR6 CYBB CYRIA CYTH4 CYTIP DDR2 DDX60 DENND1C DES DLC1 DOCK10 DOCK2 DOK2 DPYD DPYSL3 DSE DZIP1 EAF2 ECM2 EFEMP1 EFEMP2 EFS EIF2AK2 ELK3 EMILIN1 EMP3 ENPP2 ENTPD1 EVC EVI2A EVI2B EVL FAP FBLN1 FBLN2 FBN1 FBXL7 FCER1G FCGR1A FCGR2A FCGR2B FCGR2C FCGR3B FCMR FERMT2 FEZ1 FGL2 FGR FILIP1L FKBP11 FLI1 FLNA FLRT2 FN1 FPR1 FPR3 FSTL1 FXYD5 FYB1 FYN GAS1 GBP1 GEM GFPT2 GGT5 GIMAP4 GIMAP5 GIMAP6 GJA1 GLIPR1 GLT8D2 GMFG GNG11 GNLY GPM6A GPNMB GPR171 GPR18 GPR183 GPR65 GPSM3 GREM1 GUCY1A1 GUCY1B1 GZMA GZMB GZMH GZMK HCK HCLS1 HEG1 HERC5 HERC6 HERPUD1 HLA-A HLA-B HLA-C HLA-DMA HLA-DMB HLA-DOB HLA-DPA1 HLA-DPB1 HLA-DQA1 HLA-DQB1 HLA-DRA HLA-DRB1 HLA-DRB4 HLA-E HLA-F HLA-G HLX HOPX HTRA1 ICAM1 ICOS IDO1 IFFO1 IFI27 IFI30 IFI35 IFI44 IFI44L IFI6 IFIH1 IFIT1 IFIT2 IFIT3 IFIT5 IFITM1 IGFBP5 IGFBP6 IGFBP7 IGFLR1 IGK IGL IGSF6 IKZF1 IL10RA IL16 IL1R1 IL21R IL23A IL2RB IL2RG IL32 IL7R INHBA INPP5D IRAG2 IRF1 IRF4 IRF7 IRF8 IRF9 ISG15 ISLR ITGA4 ITGA5 ITGAL ITGAM ITGAV ITGAX ITGB2 ITGB7 ITGBL1 ITK ITM2C JAM3 JCAD JCHAIN KCNAB2 KCNE4 KCNMB1 KCNN3 KLRB1 KLRD1 KLRK1 LAIR1 LAMA4 LAMP3 LAP3 LAPTM5 LAT LAT2 LAX1 LBH LCK LCP1 LCP2 LDB2 LGALS1 LGALS2 LGALS9 LHFPL2 LHFPL6 LILRB1 LILRB2 LILRB3 LILRB4 LIPA LMCD1 LMO3 LOX LOXL1 LOXL2 LPXN LSP1 LST1 LTB LTBP2 LUM LY86 LY9 LY96 LYN LYZ MAF MAFB MAGEH1 MAP1B MAP4K1 MEIS1 MFAP2 MFAP4 MFAP5 MFGE8 MFNG MFSD1 MGP MITF MMP2 MNDA MPDZ MRC1 MRC2 MS4A1 MS4A4A MS4A6A MSN MSR1 MX1 MX2 MXRA5 MXRA8 MYO1F MYO5A MZB1 NAP1L3 NCF1 NCF2 NCF4 NCKAP1L NCOR2 NDN NIBAN1 NID1 NID2 NKG7 NNMT NOTCH3 NOX4 NPL NR3C1 NRP1 NTM NUAK1 OAS1 OAS2 OAS3 OASL OLFML1 OLFML2B P2RY13 PALLD PAX5 PCOLCE PDGFC PDGFRB PDLIM2 PDLIM3 PDPN PECAM1 PIK3CD PILRA PIM2 PIP4K2A PKD2 PLA2G2D PLA2G7 PLAAT4 PLAC8 PLAU PLCG2 PLEK PLEKHO1 PLEKHO2 PLN PLSCR1 PLXNC1 PMP22 PNOC POSTN POU2AF1 PPP1R16B PRDM1 PRF1 PRKCB PRKCQ PRKD1 PRR16 PRRX1 PSMB10 PSMB8 PSMB9 PSTPIP1 PTGDS PTGIS PTPN22 PTPN7 PTPRC PTPRCAP PVRIG PXDN QKI RAB31 RAC2 RAI14 RARRES2 RASGRP1 RASGRP2 RASSF2 RBMS1 RCN3 RECK RFTN1 RGS1 RHBDL2 RHOF RHOH RIGI RIPOR2 RNASE6 RSAD2 RTP4 RUNX3 SAMD9 SAMHD1 SAMSN1 SASH3 SCHIP1 SDC2 SEL1L3 SELL SELPLG SEMA4D SERPINB9 SERPINF1 SERPING1 SERPINH1 SFRP4 SGCD SGCE SH2B3 SH2D1A SIGLEC1 SIRPG SIT1 SKAP2 SLA SLAMF1 SLAMF7 SLAMF8 SLC15A3 SLC1A3 SLC31A2 SLC7A7 SLCO2B1 SNAI2 SNX10 SP140 SPARC SPARCL1 SPART SPOCK1 SPOCK2 SPON2 SRGN SSPN ST6GALNAC5 STAP1 STAT1 STAT4 STAT5A STK10 STON1 SULF1 SUPT20H SYNC SYNM TAGLN TAP1 TAPBP TCEAL2 TCF4 TCL1A TENT5C TFEC TGFB1I1 THBD THBS2 THBS4 THEMIS2 THY1 TIE1 TIMP2 TIMP3 TLR1 TLR2 TLR7 TM6SF1 TMEM140 TMEM204 TMEM45A TMEM47 TNC TNFAIP3 TNFAIP6 TNFAIP8 TNFRSF17 TNFRSF1B TNFSF4 TNS1 TPM2 TPST1 TRAF1 TRAF3IP3 TRAT1 TRIM22 TRPV2 TSPAN4 TSPYL5 TUBA1A TUBB6 TWIST1 TXNDC5 TYROBP UBASH3A UBD UBE2J1 UBE2L6 USP18 VAMP5 VAV1 VCAM1 VCAN VEGFC VIM VSIG4 WARS1 WIPF1 XCL1 XCL2 YME1L1 ZAP70 ZBED2 ZEB1 ZEB2 ZFPM2
Column: 12885_2016_2948_MOESM2_ESM.xlsx-Breast_k_7_genes-Gene_Symbol; 12885_2016_2948_MOESM2_ESM.xlsx-Colon_k_7_genes-Gene_Symbol; 12885_2016_2948_MOESM2_ESM.xlsx-Lung_k_6_genes-Gene_Symbol; 12885_2016_2948_MOESM2_ESM.xlsx-Ovarian_k_4_genes-Gene_Symbol; 12885_2016_2948_MOESM2_ESM.xlsx-Prostate_k_4_genes-Gene_Symbol

Genes (73): AIF1 ALOX5AP APOE BCL2A1 C1QA C1QB C3AR1 C5AR1 CCL2 CCL4 CCR1 CD14 CD163 CD300A CD53 CD86 CLEC2B CLEC4A CLEC7A CSF1R CYBB DOCK10 DOCK2 EVI2A EVI2B FCER1G FCGR2A FCGR2B FCGR3B FGL2 GPNMB GPR65 HCK HCLS1 IGSF6 ITGA4 ITGB2 LAIR1 LAPTM5 LCP2 LILRB2 LST1 LY86 LY96 MNDA MRC1 MS4A4A MS4A6A MSR1 MYO1F NCF2 NCKAP1L NPL PILRA PLEK PTPRC RGS1 RNASE6 SAMSN1 SELPLG SLA SLAMF8 SLC7A7 SLCO2B1 SRGN TFEC TLR1 TLR2 TLR7 TM6SF1 TRPV2 TYROBP VSIG4
Column: 12885_2016_2948_MOESM3_ESM.xlsx-M_D_2-Unnamed_2

Genes (22): BIN2 CD3G CD7 CD72 CTSW CXCR6 FYB1 GZMH IKZF1 IL21R KLRD1 LCK MAP4K1 PSTPIP1 PTPN7 SIRPG SP140 STAT4 TRAF1 UBASH3A YME1L1 ZAP70
Column: 12885_2016_2948_MOESM3_ESM.xlsx-T_NK_1-Unnamed_2

Genes (28): ARHGAP25 CCL5 CCR5 CD2 CD3D CD48 CD8A CORO1A CST7 CXCL9 FYB1 GZMA GZMB GZMK IL2RB ITGAL LCK LTB NCOR2 NKG7 PIK3CD PRF1 RASGRP1 SASH3 SELL TNFAIP3 TRAF3IP3 YME1L1
Column: 12885_2016_2948_MOESM3_ESM.xlsx-T_NK_2-Unnamed_2

Genes (24): ACAP1 ARHGAP25 CCL19 CCR7 CD247 CD28 CD96 CRTAM FCMR GPR171 GPR18 HLA-DOB IL16 IRAG2 KLRB1 LAT MS4A1 PLCG2 PPP1R16B PVRIG RUNX3 SH2D1A TRAT1 XCL1
Column: 12885_2016_2948_MOESM3_ESM.xlsx-T_NK_3-Unnamed_2

Genes (17): CD180 CD19 CD79B CXCR3 DENND1C FCMR IKZF1 IL16 ITGB7 LAT LY9 PAX5 PLA2G2D PRKCQ SH2D1A SIT1 TCL1A
Column: 12885_2016_2948_MOESM3_ESM.xlsx-B_P_T_NK-Unnamed_2

Genes (35): B2M CXCL10 CXCL11 DDX60 EIF2AK2 HERC5 HERC6 HLA-B HLA-C HLA-G IFI35 IFI44 IFI44L IFI6 IFIH1 IFIT1 IFIT3 IFIT5 IRF7 IRF9 ISG15 LAP3 OAS1 OAS2 OAS3 PLSCR1 PSMB8 RIGI RSAD2 STAT1 TAP1 TAPBP UBE2L6 USP18 WARS1
Column: 12885_2016_2948_MOESM3_ESM.xlsx-D_LPS-Unnamed_2

Genes (25): ADGRL2 ADGRL4 CAV1 CDH5 CFH CSGALNACT2 DLC1 EFEMP1 ELK3 GNG11 IGFBP6 IGFBP7 LDB2 LHFPL6 LTBP2 NRP1 PKD2 QKI RBMS1 THBD TIE1 TMEM47 TSPAN4 VIM ZEB2
Column: 12885_2016_2948_MOESM3_ESM.xlsx-kmeans73_som36-Unnamed_2

Genes (23): ADAMTSL3 ARMCX1 CHRDL1 CSRP1 EFEMP1 GEM MEIS1 MFAP4 MGP MPDZ PDLIM3 PLN SGCE SPARCL1 SPART SSPN SYNC SYNM TCEAL2 TMEM47 TNC TNS1 TSPYL5
Column: 12885_2016_2948_MOESM3_ESM.xlsx-kmeans73_som31-Unnamed_2

Genes (9): ARL4C CHN1 COL4A2 IGFBP5 MAF MFGE8 NOTCH3 TNC VEGFC
Column: 12885_2016_2948_MOESM3_ESM.xlsx-kmeans38_som13-Unnamed_2

Genes (13): ADGRA2 AKAP12 DDR2 DZIP1 EFS FBXL7 KCNE4 MAP1B PDLIM3 PLN PTGIS SSPN STON1
Column: 12885_2016_2948_MOESM3_ESM.xlsx-kmeans38_som17-Unnamed_2

Genes (12): ACAP1 CCR2 CD40 CD84 CXCR3 DOCK10 GPSM3 INPP5D MFNG PRKCQ SELPLG SH2D1A
Column: 12885_2016_2948_MOESM3_ESM.xlsx-kmeans17_som16-Unnamed_2

Genes (12): CAVIN1 FERMT2 FILIP1L JCAD LMCD1 NXN PDGFC PDLIM2 RAI14 SDC2 TIMP3 TUBA1A
Column: 12885_2016_2948_MOESM3_ESM.xlsx-kmeans22_som18-Unnamed_2

Genes (49): ANTXR1 CAVIN1 CAVIN3 COL6A1 DSE EFEMP2 EMILIN1 FBLN1 FBLN2 FBN1 FN1 FSTL1 GAS1 GFPT2 GJA1 GLT8D2 HTRA1 ISLR ITGA5 LAMA4 LGALS1 LOXL1 LOXL2 LUM MFAP2 MMP2 MRC2 MXRA5 MXRA8 NID1 NID2 NUAK1 OLFML2B PALLD PCOLCE PDGFRB PDPN PRRX1 RAB31 RARRES2 RCN3 SERPINF1 SERPINH1 SNAI2 SPARC SULF1 TIMP3 TMEM45A VCAN
Column: 12885_2016_2948_MOESM3_ESM.xlsx-kmeans81_som79-Unnamed_2

Genes (10): COL8A2 COPZ2 DPYSL3 FBLN1 MFAP5 NID1 SGCD TAGLN TGFB1I1 TPM2
Column: 12885_2016_2948_MOESM3_ESM.xlsx-kmeans81_som13-Unnamed_2

Genes (117): A2M ADAMTSL3 ADGRA2 ADGRF5 ADGRL2 ADGRL4 AKAP12 ANOS1 ARHGEF6 ARL4C ARMCX1 C3 CALHM2 CAV1 CDH5 CDK14 CFH CHN1 CHRDL1 COL4A2 COLEC12 CSGALNACT2 CSRP1 CYRIA DDR2 DLC1 DPYD DZIP1 ECM2 EFEMP1 EFS ELK3 ENPP2 ENTPD1 EVL FBXL7 FEZ1 FLRT2 GEM GGT5 GLIPR1 GNG11 GUCY1A1 GUCY1B1 HEG1 HLX HOPX IFFO1 IGFBP5 IGFBP6 IGFBP7 IL1R1 ITGAV JAM3 KCNE4 KCNMB1 LAMA4 LBH LDB2 LHFPL6 LTBP2 MAF MAFB MAGEH1 MAP1B MEIS1 MFAP4 MFGE8 MGP MITF MPDZ NAP1L3 NDN NIBAN1 NOTCH3 NR3C1 NRP1 OLFML1 PDLIM3 PECAM1 PKD2 PLN PMP22 PRKD1 PRR16 PTGIS QKI RBMS1 RECK SCHIP1 SERPING1 SFRP4 SGCE SPARCL1 SPART SSPN STAT5A STON1 SYNC SYNM TCEAL2 TCF4 THBD THBS4 TIE1 TMEM204 TMEM47 TNC TNS1 TPST1 TSPAN4 TSPYL5 TWIST1 VEGFC VIM ZEB1 ZEB2
Column: 12885_2016_2948_MOESM1_ESM.xlsx-Breast_k_7_genes-Symbol

Genes (52): ACAP1 ACTC1 ALOX5 ANTXR1 APOE BTN3A1 CCR2 CD163 CD40 CD84 CDK14 CKAP2 COL6A1 CXCR3 DES DOCK10 GPM6A GPSM3 HLA-DRB4 ICAM1 IGFBP5 IGK IL23A INHBA INPP5D ITGAX KCNN3 KLRD1 LAIR1 LAMA4 LILRB3 LMO3 LOX MAP1B MFNG MSR1 PLXNC1 PRDM1 PRKCQ QKI RGS1 RHOH SELPLG SGCD SH2D1A SKAP2 SLCO2B1 SPOCK2 ST6GALNAC5 SUPT20H TNS1 YME1L1
Column: 12885_2016_2948_MOESM1_ESM.xlsx-Breast_k_7_genes-Symbol_1

Genes (154): ACP5 ADA2 AIF1 ALOX5 ALOX5AP APOC1 APOE ARHGDIB ARL4C BCL2A1 C1QA C1QB C1orf54 C3AR1 C5AR1 CASP1 CCL18 CCL2 CCL3 CCL4 CCR1 CD14 CD163 CD300A CD4 CD53 CD74 CD84 CD86 CHST6 CLEC2B CLEC4A CLEC7A CPVL CSF1R CTSC CTSL CTSS CXCR4 CYBB CYRIA CYTH4 DOCK10 DOCK2 EMP3 ENTPD1 EVI2A EVI2B FCER1G FCGR1A FCGR2A FCGR2B FCGR2C FCGR3B FGL2 FLI1 FPR1 FPR3 FXYD5 FYB1 GIMAP6 GLIPR1 GPNMB GPR65 HCK HCLS1 HLA-DMA HLA-DMB HLA-DPA1 HLA-DPB1 HLA-DQA1 HLA-DQB1 HLA-DRA HLA-DRB1 HLA-DRB4 ICAM1 IFI30 IGSF6 IL32 ITGA4 ITGAM ITGB2 LAIR1 LAPTM5 LAT2 LCP2 LHFPL2 LILRB1 LILRB2 LILRB4 LIPA LPXN LSP1 LST1 LY86 LY96 LYN LYZ MAF MFSD1 MNDA MRC1 MS4A4A MS4A6A MSN MSR1 MYO1F MYO5A NCF2 NCF4 NCKAP1L NPL P2RY13 PILRA PIP4K2A PLA2G7 PLEK PLEKHO1 PLEKHO2 PTPN22 PTPRC QKI RASSF2 RFTN1 RGS1 RNASE6 SAMHD1 SAMSN1 SELPLG SH2B3 SLA SLAMF8 SLC15A3 SLC1A3 SLC31A2 SLC7A7 SLCO2B1 SNX10 SRGN TFEC THEMIS2 TLR1 TLR2 TLR7 TM6SF1 TMEM140 TNFAIP8 TRPV2 TYROBP UBE2J1 VAMP5 VCAM1 VSIG4 WIPF1
Column: 12885_2016_2948_MOESM1_ESM.xlsx-Breast_k_7_genes-Symbol_2

Genes (158): ACAP1 ADAMDEC1 AIM2 AOAH APOBEC3G ARHGAP15 ARHGAP25 ARHGAP45 BANK1 BCL11B BIN2 BIRC3 BTK BTN3A1 CCL19 CCL5 CCR2 CCR5 CCR7 CD180 CD19 CD2 CD247 CD27 CD28 CD37 CD3D CD3E CD3G CD40 CD48 CD52 CD69 CD7 CD72 CD79B CD8A CD8B CD96 CLEC10A CLIC2 CORO1A CRTAM CSF2RB CST7 CTSW CXCL9 CXCR3 CXCR6 CYTIP DENND1C DOK2 FCMR FGR FLI1 FYB1 FYN GIMAP4 GIMAP5 GMFG GNLY GPR171 GPR18 GPR183 GPSM3 GZMA GZMB GZMH GZMK HLA-DOB HLA-E HLA-F ICOS IDO1 IGFLR1 IKZF1 IL10RA IL16 IL21R IL23A IL2RB IL2RG IL7R INPP5D IRAG2 IRF8 ITGAL ITGB7 ITK KCNAB2 KLRB1 KLRD1 KLRK1 LAMP3 LAT LCK LCP1 LGALS2 LTB LY9 MAP4K1 MFNG MS4A1 NCF1 NCOR2 NKG7 PAX5 PIK3CD PLA2G2D PLAC8 PLCG2 PLEK PPP1R16B PRF1 PRKCB PRKCQ PSTPIP1 PTGDS PTPN22 PTPN7 PTPRC PTPRCAP PVRIG RAC2 RASGRP1 RASGRP2 RHOF RIPOR2 RUNX3 SASH3 SELL SEMA4D SERPINB9 SH2D1A SIRPG SIT1 SLAMF1 SP140 SPOCK2 STAP1 STAT4 STK10 TCL1A TNFAIP3 TNFAIP8 TNFRSF1B TRAF1 TRAF3IP3 TRAT1 UBASH3A UBD VAV1 WIPF1 XCL1 XCL2 YME1L1 ZAP70 ZBED2
Column: 12885_2016_2948_MOESM1_ESM.xlsx-Breast_k_7_genes-Symbol_3

Genes (91): ANTXR1 CAVIN1 CAVIN3 CCN4 COL6A1 COL8A2 COPZ2 DPYSL3 DSE EFEMP2 EMILIN1 EVC FAP FBLN1 FBLN2 FBN1 FERMT2 FILIP1L FLNA FN1 FSTL1 GAS1 GFPT2 GJA1 GLT8D2 GREM1 HTRA1 INHBA ISLR ITGA5 ITGBL1 JCAD LAMA4 LGALS1 LMCD1 LOX LOXL1 LOXL2 LUM MFAP2 MFAP5 MMP2 MRC2 MXRA5 MXRA8 NID1 NID2 NNMT NOX4 NTM NUAK1 OLFML2B PALLD PCOLCE PDGFC PDGFRB PDLIM2 PDPN PLAU PLXNC1 POSTN PRRX1 PXDN RAB31 RAI14 RARRES2 RCN3 RHBDL2 SDC2 SERPINF1 SERPINH1 SGCD SNAI2 SPARC SPOCK1 SPON2 SULF1 TAGLN TGFB1I1 THBS2 THY1 TIMP2 TIMP3 TMEM45A TNFAIP6 TNFSF4 TPM2 TUBA1A TUBB6 VCAN ZFPM2
Column: 12885_2016_2948_MOESM1_ESM.xlsx-Breast_k_7_genes-Symbol_5

Genes (59): APOL1 APOL3 B2M BTN3A2 BTN3A3 CCL8 CXCL10 CXCL11 DDX60 EIF2AK2 GBP1 HERC5 HERC6 HLA-A HLA-B HLA-C HLA-E HLA-F HLA-G IFI27 IFI35 IFI44 IFI44L IFI6 IFIH1 IFIT1 IFIT2 IFIT3 IFIT5 IFITM1 IRF1 IRF7 IRF9 ISG15 LAP3 LGALS9 MX1 MX2 OAS1 OAS2 OAS3 OASL PLAAT4 PLSCR1 PSMB10 PSMB8 PSMB9 RIGI RSAD2 RTP4 SAMD9 SIGLEC1 STAT1 TAP1 TAPBP TRIM22 UBE2L6 USP18 WARS1
Column: 12885_2016_2948_MOESM1_ESM.xlsx-Breast_k_7_genes-Symbol_6

Genes (112): ACAP1 APOBEC3G APOL3 ARHGAP25 BANK1 BIN2 BTK CCL19 CCL5 CCR2 CCR5 CCR7 CD163 CD2 CD247 CD28 CD37 CD38 CD3D CD3E CD3G CD40 CD48 CD52 CD7 CD72 CD8A CD96 CORO1A CRTAM CST7 CTSW CXCL9 CXCR6 DOK2 FCMR FYB1 GIMAP5 GNLY GPR171 GPR18 GPSM3 GZMA GZMB GZMH GZMK HLA-DOB HLA-DQA1 HLA-DQB1 HLA-DRB1 ICOS IGFLR1 IKZF1 IL16 IL21R IL23A IL2RB IL7R IRAG2 ITGAL ITK KLRB1 KLRD1 KLRK1 LAT LCK LILRB1 LTB MAP4K1 MFNG MS4A1 NCF1 NCF4 NCOR2 NKG7 P2RY13 PIK3CD PLCG2 PLEK PPP1R16B PRF1 PRKCB PSTPIP1 PTGDS PTPN22 PTPN7 PTPRCAP PVRIG RAC2 RASGRP1 RHOH RIPOR2 RUNX3 SASH3 SELL SH2D1A SIRPG SLAMF1 SLAMF7 SP140 SPOCK2 STAT4 TNFAIP3 TRAF1 TRAF3IP3 TRAT1 UBASH3A VAV1 XCL1 XCL2 YME1L1 ZAP70
Column: 12885_2016_2948_MOESM1_ESM.xlsx-Colon_k_6_genes-Symbol

Genes (64): ACAP1 ALOX5 ANTXR1 AOAH APOE ARHGAP45 BCL11B CCR2 CD180 CD19 CD40 CD79B CD84 CD8B CKAP2 CLEC10A COL6A1 CXCR3 DENND1C DOCK10 FCMR FXYD5 GAS1 GPSM3 ICAM1 IGFBP5 IGK IKZF1 IL16 IL23A IL2RG INPP5D ITGB7 ITM2C KCNAB2 KCNN3 LAT LGALS2 LILRB3 LOX LY9 MAP1B MFNG MSR1 PAX5 PLA2G2D PNOC PRDM1 PRKCQ PTGDS QKI RASGRP2 RGS1 SELPLG SGCD SH2D1A SIT1 SKAP2 SLCO2B1 SPOCK2 STAP1 SUPT20H TCL1A YME1L1
Column: 12885_2016_2948_MOESM1_ESM.xlsx-Colon_k_6_genes-Symbol_2

Genes (85): AIM2 APOL1 B2M BIRC3 BTN3A1 BTN3A2 BTN3A3 CASP1 CHST6 CTSC CTSS CXCL10 CXCL11 DDX60 EIF2AK2 FKBP11 GBP1 HERC5 HERC6 HERPUD1 HLA-A HLA-B HLA-C HLA-DMA HLA-DRB4 HLA-E HLA-F HLA-G IDO1 IFI27 IFI35 IFI44 IFI44L IFI6 IFIH1 IFIT1 IFIT2 IFIT3 IFIT5 IFITM1 IL32 IRF1 IRF7 IRF8 IRF9 ISG15 LAMP3 LAP3 LGALS9 LYN LYZ MX1 MX2 OAS1 OAS2 OAS3 OASL PLAAT4 PLAC8 PLSCR1 PSMB10 PSMB8 PSMB9 RHOF RIGI RSAD2 RTP4 SAMD9 SAMHD1 SEL1L3 SEMA4D STAT1 STAT5A STK10 TAP1 TAPBP TNFAIP8 TNFRSF1B TRIM22 TXNDC5 UBD UBE2J1 UBE2L6 USP18 WARS1
Column: 12885_2016_2948_MOESM1_ESM.xlsx-Colon_k_6_genes-Symbol_3

Genes (158): ACP5 ADA2 AIF1 ALOX5 ALOX5AP APOC1 APOE ARHGAP15 ARHGDIB ARHGEF6 BCL2A1 C1QA C1QB C1orf54 C3AR1 C5AR1 CCL18 CCL2 CCL3 CCL4 CCL8 CCR1 CD14 CD163 CD300A CD4 CD52 CD53 CD69 CD74 CD84 CD86 CLEC2B CLEC4A CLEC7A CLIC2 CPVL CSF1R CSF2RB CTSL CXCR4 CYBB CYRIA CYTH4 CYTIP DOCK10 DOCK2 DPYD ENPP2 EVI2A EVI2B EVL FCER1G FCGR1A FCGR2A FCGR2B FCGR2C FCGR3B FGL2 FGR FLI1 FPR1 FPR3 GIMAP4 GIMAP6 GMFG GPNMB GPR183 GPR65 HCK HCLS1 HLA-DMB HLA-DPA1 HLA-DPB1 HLA-DQA1 HLA-DQB1 HLA-DRA HLA-DRB1 HLA-DRB4 ICAM1 IFI30 IGSF6 IL10RA ITGA4 ITGAM ITGAX ITGB2 LAIR1 LAPTM5 LAT2 LCP1 LCP2 LHFPL2 LILRB2 LILRB4 LIPA LPXN LSP1 LST1 LY86 LY96 MAF MAFB MFSD1 MNDA MRC1 MS4A4A MS4A6A MSR1 MYO1F MYO5A NCF2 NCKAP1L NIBAN1 NPL NRP1 PECAM1 PILRA PIP4K2A PLA2G7 PLEK PLEKHO1 PLEKHO2 PLXNC1 PTPRC QKI RASSF2 RGS1 RNASE6 SAMSN1 SELPLG SERPINB9 SH2B3 SIGLEC1 SLA SLAMF8 SLC15A3 SLC1A3 SLC31A2 SLC7A7 SLCO2B1 SNX10 SRGN TFEC THEMIS2 TLR1 TLR2 TLR7 TM6SF1 TMEM140 TNFAIP3 TRPV2 TSPAN4 TYROBP VAMP5 VSIG4 WIPF1 ZBED2
Column: 12885_2016_2948_MOESM1_ESM.xlsx-Colon_k_6_genes-Symbol_4

Genes (210): A2M ACTC1 ADAMTSL3 ADGRA2 ADGRF5 ADGRL2 ADGRL4 AKAP12 ANOS1 ANTXR1 ARL4C ARMCX1 C3 CALHM2 CAV1 CAVIN1 CAVIN3 CCN4 CDH5 CDK14 CFH CHN1 CHRDL1 COL4A2 COL6A1 COL8A2 COLEC12 COPZ2 CSGALNACT2 CSRP1 DDR2 DES DLC1 DPYSL3 DSE DZIP1 ECM2 EFEMP1 EFEMP2 EFS ELK3 EMILIN1 EMP3 ENTPD1 EVC FAP FBLN1 FBLN2 FBN1 FBXL7 FERMT2 FEZ1 FILIP1L FLNA FLRT2 FN1 FSTL1 FYN GAS1 GEM GFPT2 GGT5 GJA1 GLIPR1 GLT8D2 GNG11 GPM6A GREM1 GUCY1A1 GUCY1B1 HEG1 HLX HOPX HTRA1 IFFO1 IGFBP5 IGFBP6 IGFBP7 IL1R1 INHBA ISLR ITGA5 ITGAV ITGBL1 JAM3 JCAD KCNE4 KCNMB1 LAMA4 LBH LDB2 LGALS1 LHFPL6 LMCD1 LMO3 LOX LOXL1 LOXL2 LTBP2 LUM MAF MAGEH1 MAP1B MEIS1 MFAP2 MFAP4 MFAP5 MFGE8 MGP MITF MMP2 MPDZ MRC2 MSN MXRA5 MXRA8 NAP1L3 NDN NIBAN1 NID1 NID2 NNMT NOTCH3 NOX4 NR3C1 NRP1 NTM NUAK1 OLFML1 OLFML2B PALLD PCOLCE PDGFC PDGFRB PDLIM2 PDLIM3 PDPN PECAM1 PKD2 PLAU PLN PMP22 POSTN PRKD1 PRR16 PRRX1 PTGIS PXDN QKI RAB31 RAI14 RARRES2 RBMS1 RCN3 RECK RFTN1 RHBDL2 SCHIP1 SDC2 SERPINF1 SERPING1 SERPINH1 SFRP4 SGCD SGCE SNAI2 SPARC SPARCL1 SPART SPOCK1 SPON2 SSPN ST6GALNAC5 STON1 SULF1 SYNC SYNM TAGLN TCEAL2 TCF4 TGFB1I1 THBD THBS2 THBS4 THY1 TIE1 TIMP2 TIMP3 TMEM204 TMEM45A TMEM47 TNC TNFAIP6 TNFSF4 TNS1 TPM2 TPST1 TSPAN4 TSPYL5 TUBA1A TUBB6 TWIST1 VCAM1 VCAN VEGFC VIM WIPF1 ZEB1 ZEB2 ZFPM2
Column: 12885_2016_2948_MOESM1_ESM.xlsx-Colon_k_6_genes-Symbol_5

Genes (63): APOL1 B2M BIRC3 BTN3A1 BTN3A2 BTN3A3 CCL8 CXCL10 CXCL11 DDX60 EIF2AK2 GBP1 HERC5 HERC6 HLA-A HLA-B HLA-C HLA-E HLA-F HLA-G IDO1 IFI27 IFI35 IFI44 IFI44L IFI6 IFIH1 IFIT1 IFIT2 IFIT3 IFIT5 IFITM1 IL32 IRF1 IRF7 IRF9 ISG15 LAP3 LGALS9 MX1 MX2 OAS1 OAS2 OAS3 OASL PLAAT4 PLSCR1 PSMB10 PSMB8 PSMB9 RHOF RIGI RSAD2 RTP4 SAMD9 STAT1 TAP1 TAPBP TRIM22 UBD UBE2L6 USP18 WARS1
Column: 12885_2016_2948_MOESM1_ESM.xlsx-Lung_k_6_genes-Symbol

Genes (135): ACAP1 ADAMDEC1 AIM2 AOAH APOBEC3G APOE APOL3 ARHGAP15 ARHGAP25 ARHGAP45 BANK1 BCL11B BIN2 CCL19 CCL5 CCR2 CCR5 CCR7 CD180 CD19 CD2 CD247 CD28 CD3D CD3E CD3G CD40 CD48 CD69 CD7 CD72 CD79B CD84 CD8A CD8B CD96 CLEC10A CORO1A CRTAM CST7 CTSW CXCL9 CXCR3 CXCR4 CXCR6 CYTIP DENND1C DOCK10 FCMR FYB1 FYN GIMAP5 GNLY GPR171 GPR18 GPSM3 GZMA GZMB GZMH GZMK HLA-DOB ICOS IGFLR1 IKZF1 IL16 IL21R IL23A IL2RB IL2RG IL7R INPP5D IRAG2 ITGAL ITGB7 ITK KLRB1 KLRD1 KLRK1 LAT LCK LGALS2 LTB LY9 MAP4K1 MFNG MS4A1 NCF1 NCOR2 NKG7 PAX5 PIK3CD PLA2G2D PLCG2 PPP1R16B PRF1 PRKCB PRKCQ PSTPIP1 PTGDS PTPN7 PTPRC PTPRCAP PVRIG RASGRP1 RASGRP2 RGS1 RHOH RIPOR2 RUNX3 SASH3 SELL SELPLG SEMA4D SERPINB9 SH2D1A SIRPG SIT1 SLAMF1 SP140 SPOCK2 STAP1 STAT4 TCL1A TNFAIP3 TNFAIP8 TRAF1 TRAF3IP3 TRAT1 UBASH3A WIPF1 XCL1 XCL2 YME1L1 ZAP70 ZBED2
Column: 12885_2016_2948_MOESM1_ESM.xlsx-Lung_k_6_genes-Symbol_1

Genes (174): ACP5 ADA2 AIF1 ALOX5 ALOX5AP APOC1 APOE ARHGDIB ARHGEF6 BCL2A1 BTK C1QA C1QB C1orf54 C3AR1 C5AR1 CALHM2 CASP1 CCL18 CCL2 CCL3 CCL4 CCR1 CD14 CD163 CD300A CD37 CD4 CD40 CD52 CD53 CD74 CD84 CD86 CHST6 CLEC2B CLEC4A CLEC7A CPVL CSF1R CSF2RB CTSC CTSL CTSS CYBB CYRIA CYTH4 DOCK10 DOCK2 DOK2 DPYD EMP3 ENTPD1 EVI2A EVI2B EVL FCER1G FCGR1A FCGR2A FCGR2B FCGR2C FCGR3B FGL2 FGR FLI1 FPR1 FPR3 FXYD5 FYB1 GIMAP4 GIMAP6 GLIPR1 GMFG GPNMB GPR183 GPR65 HCK HCLS1 HLA-DMA HLA-DMB HLA-DPA1 HLA-DPB1 HLA-DQA1 HLA-DQB1 HLA-DRA HLA-DRB1 HLA-DRB4 IFFO1 IFI30 IGSF6 IL10RA IRF8 ITGA4 ITGAM ITGAX ITGB2 KCNAB2 LAIR1 LAPTM5 LAT2 LCP1 LCP2 LHFPL2 LILRB1 LILRB2 LILRB3 LILRB4 LIPA LPXN LSP1 LST1 LY86 LY96 LYN LYZ MAFB MFSD1 MNDA MRC1 MS4A4A MS4A6A MSR1 MYO1F NCF2 NCF4 NCKAP1L NPL P2RY13 PECAM1 PILRA PIP4K2A PLA2G7 PLEK PLEKHO1 PLEKHO2 PLXNC1 PTPN22 PTPRC QKI RAC2 RASSF2 RGS1 RNASE6 SAMHD1 SAMSN1 SELPLG SERPING1 SH2B3 SIGLEC1 SLA SLAMF8 SLC15A3 SLC1A3 SLC31A2 SLC7A7 SLCO2B1 SNX10 SRGN STAT5A STK10 TFEC THEMIS2 TIMP2 TLR1 TLR2 TLR7 TM6SF1 TMEM140 TNFRSF1B TRPV2 TYROBP VAV1 VSIG4 WIPF1
Column: 12885_2016_2948_MOESM1_ESM.xlsx-Lung_k_6_genes-Symbol_2

Genes (113): A2M ACTC1 ADAMTSL3 ADGRF5 ADGRL2 ADGRL4 ANOS1 ARMCX1 C3 CAV1 CAVIN1 CDH5 CFH CHRDL1 CLIC2 COLEC12 CSGALNACT2 CSRP1 CYRIA DES DLC1 ECM2 EFEMP1 ELK3 ENPP2 EVC FERMT2 FEZ1 FILIP1L FLNA FYN GEM GGT5 GNG11 GPM6A GUCY1A1 GUCY1B1 HLA-DQA1 HLA-DQB1 HLA-DRB1 HLA-DRB4 HLX HOPX ICAM1 IGFBP6 IGFBP7 IL1R1 ITGBL1 JAM3 JCAD KCNMB1 LAMP3 LBH LDB2 LHFPL6 LMCD1 LMO3 LTBP2 MAGEH1 MEIS1 MFAP4 MGP MITF MPDZ MSN NAP1L3 NDN NIBAN1 NR3C1 NRP1 OLFML1 PDGFC PDLIM2 PDLIM3 PECAM1 PKD2 PLAC8 PLN PMP22 PRKD1 QKI RAI14 RBMS1 RECK RFTN1 RHBDL2 SDC2 SEL1L3 SGCE SPARCL1 SPART SSPN SUPT20H SYNC SYNM TCEAL2 THBD THBS4 TIE1 TIMP3 TMEM204 TMEM47 TNC TNS1 TSPAN4 TSPYL5 TUBA1A VAMP5 VIM YME1L1 ZEB1 ZEB2 ZFPM2
Column: 12885_2016_2948_MOESM1_ESM.xlsx-Lung_k_6_genes-Symbol_3

Genes (110): ADGRA2 AKAP12 ANTXR1 ARL4C CAVIN1 CAVIN3 CCN4 CDK14 CHN1 COL4A2 COL6A1 COL8A2 COPZ2 DDR2 DPYSL3 DSE DZIP1 EFEMP2 EFS EMILIN1 FAP FBLN1 FBLN2 FBN1 FBXL7 FLRT2 FN1 FSTL1 GAS1 GFPT2 GJA1 GLT8D2 GREM1 HEG1 HTRA1 IGFBP5 INHBA ISLR ITGA5 ITGAV KCNE4 LAMA4 LGALS1 LOX LOXL1 LOXL2 LUM MAF MAP1B MFAP2 MFAP5 MFGE8 MMP2 MRC2 MXRA5 MXRA8 MYO5A NID1 NID2 NNMT NOTCH3 NOX4 NTM NUAK1 OLFML2B PALLD PCOLCE PDGFRB PDLIM3 PDPN PLAU PLN POSTN PRR16 PRRX1 PTGIS PXDN RAB31 RARRES2 RCN3 SCHIP1 SERPINF1 SERPINH1 SFRP4 SGCD SNAI2 SPARC SPOCK1 SPON2 SSPN ST6GALNAC5 STON1 SULF1 TAGLN TCF4 TGFB1I1 THBS2 THY1 TIMP3 TMEM45A TNC TNFAIP6 TNFSF4 TPM2 TPST1 TUBB6 TWIST1 VCAM1 VCAN VEGFC
Column: 12885_2016_2948_MOESM1_ESM.xlsx-Lung_k_6_genes-Symbol_5

Genes (133): ACAP1 AIM2 ALOX5 ANTXR1 APOE ARHGAP25 BANK1 BCL11B BIN2 BTK BTN3A1 CCL19 CCR2 CCR7 CD163 CD180 CD19 CD247 CD28 CD3E CD3G CD40 CD7 CD72 CD79B CD84 CD8B CD96 CDK14 CKAP2 CLEC10A CRTAM CTSW CXCR3 CXCR6 CYRIA DENND1C DOCK10 DOK2 FCMR FGR FLI1 FPR3 FYB1 GPR171 GPR18 GPSM3 GUCY1B1 GZMH HLA-DOB ICAM1 ICOS IGFBP5 IGFBP7 IGK IKZF1 IL16 IL21R IL23A INHBA INPP5D IRAG2 IRF4 ITGA4 ITGAX ITGB7 ITK KCNAB2 KCNMB1 KCNN3 KLRB1 KLRD1 KLRK1 LAMA4 LAT LAX1 LCK LCP1 LGALS2 LILRB3 LOX LY9 MAP1B MAP4K1 MFNG MS4A1 MSR1 OAS2 P2RY13 PAX5 PLA2G2D PLAC8 PLCG2 PLXNC1 POSTN PPP1R16B PRDM1 PRKCB PRKCQ PSTPIP1 PTPN22 PTPN7 PVRIG QKI RASGRP2 RGS1 RHOH RIPOR2 RUNX3 SELPLG SGCD SH2D1A SIRPG SIT1 SKAP2 SLAMF1 SLAMF7 SLCO2B1 SP140 STAP1 STAT4 SUPT20H TCL1A TENT5C TNS1 TRAF1 TRAT1 UBASH3A WIPF1 XCL1 XCL2 YME1L1 ZAP70
Column: 12885_2016_2948_MOESM1_ESM.xlsx-Ovarian_k_5_genes-Symbol

Genes (187): A2M ACP5 ADA2 ADAMDEC1 AIF1 ALOX5 ALOX5AP AOAH APOC1 APOE ARHGAP15 ARHGAP25 ARHGAP45 ARHGDIB ARHGEF6 BCL2A1 C1QA C1QB C1orf54 C3AR1 C5AR1 CCL18 CCL2 CCL3 CCL4 CCL5 CCR1 CCR5 CD14 CD163 CD2 CD300A CD37 CD3D CD4 CD48 CD52 CD53 CD69 CD84 CD86 CD8A CHST6 CLEC2B CLEC4A CLEC7A CLIC2 CORO1A CSF1R CSF2RB CST7 CTSC CTSS CXCL9 CYBB CYTH4 CYTIP DOCK10 DOCK2 DPYD EMP3 ENTPD1 EVI2A EVI2B FCER1G FCGR1A FCGR2A FCGR2B FCGR2C FCGR3B FGL2 FLI1 FPR1 FYB1 GIMAP4 GIMAP5 GIMAP6 GLIPR1 GMFG GPNMB GPR183 GPR65 GPSM3 GZMA GZMB GZMK HCK HCLS1 HLA-DPA1 HLA-DQA1 ICAM1 IFI30 IGFLR1 IGSF6 IL10RA IL23A IL2RB IL2RG IL32 IL7R INPP5D IRF8 ITGA4 ITGAL ITGAM ITGB2 LAIR1 LAPTM5 LAT2 LCK LCP2 LHFPL2 LILRB1 LILRB2 LILRB4 LIPA LPXN LSP1 LST1 LTB LY86 LY96 LYZ MAFB MNDA MRC1 MS4A4A MS4A6A MSR1 MYO1F MYO5A NCF1 NCF2 NCF4 NCKAP1L NCOR2 NIBAN1 NKG7 NNMT NPL PECAM1 PIK3CD PILRA PIP4K2A PLA2G7 PLEK PLEKHO2 PLXNC1 PRF1 PTPRC QKI RAC2 RASGRP1 RGS1 RNASE6 SAMSN1 SASH3 SELL SELPLG SERPINB9 SH2B3 SIGLEC1 SLA SLAMF8 SLC31A2 SLC7A7 SLCO2B1 SNX10 SRGN STAT5A STK10 TFEC TLR1 TLR2 TLR7 TM6SF1 TNFAIP3 TNFRSF1B TRAF3IP3 TRPV2 TYROBP VAMP5 VAV1 VCAM1 VSIG4 WIPF1 YME1L1
Column: 12885_2016_2948_MOESM1_ESM.xlsx-Ovarian_k_5_genes-Symbol_1

Genes (99): APOBEC3G APOL1 APOL3 B2M BIRC3 BTN3A1 BTN3A2 BTN3A3 C3 CALHM2 CASP1 CCL8 CD40 CD74 CTSL CXCL10 CXCL11 CXCR4 DDX60 EIF2AK2 GBP1 GNLY HERC5 HERC6 HERPUD1 HLA-A HLA-B HLA-C HLA-DMA HLA-DMB HLA-DPA1 HLA-DPB1 HLA-DQA1 HLA-DQB1 HLA-DRA HLA-DRB1 HLA-DRB4 HLA-E HLA-F HLA-G ICAM1 IDO1 IFI27 IFI35 IFI44 IFI44L IFI6 IFIH1 IFIT1 IFIT2 IFIT3 IFIT5 IFITM1 IRF1 IRF7 IRF9 ISG15 ITGAV LAMP3 LAP3 LGALS9 LYN MFSD1 MSN MX1 MX2 NR3C1 OAS1 OAS2 OAS3 OASL PLAAT4 PLSCR1 PSMB10 PSMB8 PSMB9 RFTN1 RIGI RSAD2 RTP4 SAMD9 SAMHD1 SEL1L3 SEMA4D SERPING1 SLC15A3 SLC1A3 STAT1 TAP1 TAPBP THEMIS2 TMEM140 TNFAIP8 TRIM22 UBD UBE2J1 UBE2L6 USP18 WARS1
Column: 12885_2016_2948_MOESM1_ESM.xlsx-Ovarian_k_5_genes-Symbol_3

Genes (208): ACTC1 ADAMTSL3 ADGRA2 ADGRF5 ADGRL2 ADGRL4 AKAP12 ANOS1 ANTXR1 ARL4C ARMCX1 CAV1 CAVIN1 CAVIN3 CCN4 CDH5 CDK14 CFH CHN1 CHRDL1 COL4A2 COL6A1 COL8A2 COLEC12 COPZ2 CPVL CSGALNACT2 CSRP1 CYRIA DDR2 DES DLC1 DPYSL3 DSE DZIP1 ECM2 EFEMP1 EFEMP2 EFS ELK3 EMILIN1 ENPP2 EVC EVL FAP FBLN1 FBLN2 FBN1 FBXL7 FERMT2 FEZ1 FILIP1L FLNA FLRT2 FN1 FSTL1 FXYD5 FYN GAS1 GEM GFPT2 GGT5 GJA1 GLIPR1 GLT8D2 GNG11 GPM6A GREM1 GUCY1A1 GUCY1B1 HEG1 HLX HOPX HTRA1 IFFO1 IGFBP5 IGFBP6 IGFBP7 IL1R1 INHBA ISLR ITGA5 ITGBL1 ITM2C JAM3 JCAD KCNE4 LAMA4 LBH LDB2 LGALS1 LHFPL6 LMCD1 LMO3 LOX LOXL1 LOXL2 LTBP2 LUM MAF MAGEH1 MAP1B MEIS1 MFAP2 MFAP4 MFAP5 MFGE8 MGP MITF MMP2 MPDZ MRC2 MXRA5 MXRA8 NAP1L3 NDN NID1 NID2 NOTCH3 NOX4 NRP1 NTM NUAK1 OLFML1 OLFML2B PALLD PCOLCE PDGFC PDGFRB PDLIM2 PDLIM3 PDPN PKD2 PLAU PLEKHO1 PLN PMP22 PNOC POSTN PRKD1 PRR16 PRRX1 PTGDS PTGIS PXDN QKI RAB31 RAI14 RARRES2 RASSF2 RBMS1 RCN3 RECK RHBDL2 RHOF SCHIP1 SDC2 SERPINF1 SERPINH1 SFRP4 SGCD SGCE SNAI2 SPARC SPARCL1 SPART SPOCK1 SPOCK2 SPON2 SSPN ST6GALNAC5 STON1 SULF1 SYNC SYNM TAGLN TCEAL2 TCF4 TGFB1I1 THBD THBS2 THBS4 THY1 TIE1 TIMP2 TIMP3 TMEM204 TMEM45A TMEM47 TNC TNFAIP6 TNFSF4 TNS1 TPM2 TPST1 TSPAN4 TSPYL5 TUBA1A TUBB6 TWIST1 TXNDC5 VCAN VEGFC VIM ZBED2 ZEB1 ZEB2 ZFPM2
Column: 12885_2016_2948_MOESM1_ESM.xlsx-Ovarian_k_5_genes-Symbol_4

Genes (95): ACP5 ADGRF5 ALOX5 ANOS1 APOE B2M BANK1 CCL18 CCL3 CD38 CDK14 COLEC12 CTSL CXCL10 CXCL11 CYRIA DDX60 EAF2 EIF2AK2 EVL FKBP11 GAS1 GREM1 GUCY1A1 GUCY1B1 HERC5 HERC6 HERPUD1 HLA-B HLA-C HLA-DMB HLA-DRB4 HLA-G IFI35 IFI44 IFI44L IFI6 IFIH1 IFIT1 IFIT3 IFIT5 IL1R1 INHBA IRF7 IRF9 ISG15 ITGAV ITGBL1 LAP3 LAT2 LBH LCP1 LIPA LOX LYN MAF MAFB MAGEH1 MFSD1 MYO5A NOX4 NRP1 OAS1 OAS2 OAS3 PLA2G7 PLSCR1 POSTN PRKD1 PRR16 PSMB8 PXDN RIGI RSAD2 SEL1L3 SEMA4D SFRP4 SLC31A2 SNX10 SPOCK1 SPON2 STAP1 STAT1 TAP1 TAPBP THBS4 TMEM204 TNFAIP8 TNFSF4 TWIST1 TXNDC5 UBE2J1 UBE2L6 USP18 WARS1
Column: 12885_2016_2948_MOESM1_ESM.xlsx-Prostate_k_5_genes-Symbol

Genes (139): ACAP1 AIM2 ALOX5 ANTXR1 APOC1 APOE BIN2 BTK BTN3A1 CCL18 CCN4 CCR1 CCR2 CD163 CD180 CD19 CD300A CD3E CD3G CD4 CD40 CD7 CD72 CD79A CD79B CD84 CD86 CD8B COL6A1 CTSW CXCR3 CXCR6 CYBB CYTH4 DENND1C DOCK10 DOK2 FAP FCGR2C FCMR FGR FN1 FPR1 FPR3 FYB1 GNLY GPSM3 GZMH HLX ICAM1 ICOS IFIT2 IGFBP5 IGFLR1 IGK IKZF1 IL16 IL21R IL23A INHBA INPP5D IRAG2 IRF4 ITGAX ITGB7 KCNAB2 KCNN3 KLRD1 KLRK1 LAIR1 LAMA4 LAT LAX1 LCK LGALS9 LILRB1 LILRB2 LILRB3 LILRB4 LOX LSP1 LST1 LY9 MAP4K1 MFAP5 MFNG MSR1 NTM OAS2 OASL PAX5 PDPN PILRA PLA2G2D PLAU PLEK PLXNC1 PNOC POSTN PRDM1 PRKCQ PSTPIP1 PTPN22 PTPN7 PTPRCAP QKI RCN3 RGS1 RHOF RHOH RIPOR2 SAMD9 SELPLG SGCD SH2D1A SIGLEC1 SIRPG SIT1 SKAP2 SLA SLAMF1 SLAMF7 SLAMF8 SLCO2B1 SP140 SPOCK2 ST6GALNAC5 STAT4 TCL1A TENT5C THY1 TNFAIP6 TRAF1 UBASH3A VAV1 WIPF1 YME1L1 ZAP70 ZBED2
Column: 12885_2016_2948_MOESM1_ESM.xlsx-Prostate_k_5_genes-Symbol_1

Genes (230): ACAP1 ADAMDEC1 AIF1 ALOX5AP AOAH APOBEC3G APOE APOL1 APOL3 ARHGAP15 ARHGAP25 ARHGAP45 ARHGDIB ARL4C BCL11B BCL2A1 BIRC3 BTN3A1 BTN3A2 BTN3A3 C1QA C1QB C1orf54 C3 C3AR1 C5AR1 CASP1 CCL19 CCL2 CCL4 CCL5 CCL8 CCR1 CCR2 CCR5 CCR7 CD14 CD163 CD2 CD247 CD28 CD300A CD37 CD3D CD40 CD48 CD52 CD53 CD69 CD74 CD86 CD8A CD96 CHST6 CLEC10A CLEC2B CLEC4A CLEC7A CLIC2 CORO1A CPVL CRTAM CSF1R CSF2RB CST7 CTSC CTSS CXCL9 CXCR4 CYBB CYTIP DOCK10 DOCK2 ENTPD1 EVI2A EVI2B FCER1G FCGR1A FCGR2A FCGR2B FCGR3B FCMR FGL2 FLI1 FXYD5 FYB1 GBP1 GGT5 GIMAP4 GIMAP5 GIMAP6 GLIPR1 GMFG GPNMB GPR171 GPR18 GPR183 GPR65 GZMA GZMB GZMK HCK HCLS1 HLA-A HLA-DMA HLA-DOB HLA-DPA1 HLA-DPB1 HLA-DQA1 HLA-DQB1 HLA-DRA HLA-DRB1 HLA-DRB4 HLA-E HLA-F HOPX ICAM1 IDO1 IFI27 IFI30 IFITM1 IGSF6 IL10RA IL16 IL23A IL2RB IL2RG IL32 IL7R INPP5D IRAG2 IRF1 IRF8 ITGA4 ITGAL ITGB2 ITK KLRB1 LAIR1 LAMP3 LAPTM5 LAT LCK LCP2 LGALS2 LILRB2 LPXN LST1 LTB LY86 LY96 LYN LYZ MNDA MRC1 MS4A1 MS4A4A MS4A6A MSR1 MX2 MYO1F NCF1 NCF2 NCF4 NCKAP1L NCOR2 NKG7 NNMT NPL P2RY13 PECAM1 PIK3CD PILRA PLAAT4 PLAC8 PLAU PLCG2 PLEK PLSCR1 PLXNC1 POU2AF1 PPP1R16B PRF1 PSMB10 PSMB9 PTPN22 PTPRC PVRIG RAC2 RASGRP1 RGS1 RNASE6 RTP4 RUNX3 SAMHD1 SAMSN1 SASH3 SELL SELPLG SERPINB9 SH2D1A SLA SLAMF8 SLC15A3 SLC1A3 SLC7A7 SLCO2B1 SRGN STK10 TFEC THBS2 THEMIS2 TLR1 TLR2 TLR7 TM6SF1 TMEM140 TNFAIP3 TNFRSF1B TRAF3IP3 TRAT1 TRPV2 TYROBP UBD VAMP5 VCAM1 VSIG4 XCL1 XCL2 YME1L1
Column: 12885_2016_2948_MOESM1_ESM.xlsx-Prostate_k_5_genes-Symbol_3

Genes (192): A2M ACTC1 ADA2 ADAMTSL3 ADGRA2 ADGRL2 ADGRL4 AKAP12 ANTXR1 ARHGEF6 ARL4C ARMCX1 CALHM2 CAV1 CAVIN1 CAVIN3 CDH5 CFH CHN1 CHRDL1 COL4A2 COL6A1 COL8A2 COPZ2 CSGALNACT2 CSRP1 CYRIA DDR2 DES DLC1 DPYD DPYSL3 DSE DZIP1 ECM2 EFEMP1 EFEMP2 EFS ELK3 EMILIN1 EMP3 ENPP2 ENTPD1 EVC FBLN1 FBLN2 FBN1 FBXL7 FERMT2 FEZ1 FILIP1L FLNA FLRT2 FN1 FSTL1 FYN GAS1 GBP1 GEM GFPT2 GJA1 GLIPR1 GLT8D2 GNG11 GPM6A HEG1 HTRA1 IFFO1 IGFBP5 IGFBP6 IGFBP7 ISLR ITGA5 ITGAM ITM2C JAM3 JCAD KCNE4 KCNMB1 KCNN3 LAMA4 LDB2 LGALS1 LHFPL2 LHFPL6 LMCD1 LMO3 LOXL1 LOXL2 LTBP2 LUM MAF MAP1B MEIS1 MFAP2 MFAP4 MFAP5 MFGE8 MGP MITF MMP2 MPDZ MRC2 MSN MX1 MXRA5 MXRA8 NAP1L3 NDN NIBAN1 NID1 NID2 NOTCH3 NR3C1 NRP1 NUAK1 OLFML1 OLFML2B PALLD PCOLCE PDGFC PDGFRB PDLIM2 PDLIM3 PDPN PIP4K2A PKD2 PLEKHO1 PLEKHO2 PLN PMP22 PRKCB PRRX1 PTGDS PTGIS QKI RAB31 RAI14 RARRES2 RASGRP2 RASSF2 RBMS1 RCN3 RECK RFTN1 RHBDL2 RIPOR2 SCHIP1 SDC2 SERPINF1 SERPING1 SERPINH1 SGCD SGCE SH2B3 SNAI2 SPARC SPARCL1 SPART SSPN STAT5A STON1 SULF1 SUPT20H SYNC SYNM TAGLN TCEAL2 TCF4 TGFB1I1 THBD TIE1 TIMP2 TIMP3 TMEM45A TMEM47 TNC TNS1 TPM2 TPST1 TRIM22 TSPAN4 TSPYL5 TUBA1A TUBB6 VCAN VEGFC VIM WIPF1 ZEB1 ZEB2 ZFPM2
Column: 12885_2016_2948_MOESM1_ESM.xlsx-Prostate_k_5_genes-Symbol_4

Paper: PMC5118876
